Paper: PMC5662010
Gene lists read by software from the paper's tables and supplementary files (Rummagene). Names were converted to human gene symbols, whatever the organism studied; row order is not kept.

Column: v1.xml-Table_1-Blood_group_system
Genes (6): ART4 B3GALNT1 BCAM CD59 SLC29A1 SMIM1
